Paper: PMC11357152
Gene lists read by software from the paper's tables and supplementary files (Rummagene). Names were converted to human gene symbols, whatever the organism studied; row order is not kept.

Column: nutrients-16-02652.nxml-Table_1-Gene; nutrients-16-02652.nxml-Table_3-Gene
Genes (6): CLOCK FTO GHRL LEP LEPR MC4R

Column: nutrients-16-02652.nxml-Table_6-Unnamed_0
Genes (7): CLOCK FTO GHRL LEP LEPR MC4R TEAD1
